Paper: PMC10659739
Source: Rummagene, which extracts columns of genes from supplementary tables. Genes are given as human symbols even where the study used another organism, and not in the table's order.

Column: medi-102-e36077.nxml--Symbol; medi-102-e36077.nxml--GENE
Caption: The Roc curves of common hub genes were shown in Figure **6**  The hub genes and their effect on atrial fibrillation based on univariate logistic proportional regression analysisAMPHVAMP2CACNA1DCALML4PTPRDCDKL5MTSS1SH3GLB2
Genes (8): AMPH CACNA1D CALML4 CDKL5 MTSS1 PTPRD SH3GLB2 VAMP2
